Gene lists read by software from the paper's tables and supplementary files (Rummagene). Names were converted to human gene symbols, whatever the organism studied; row order is not kept.

Genes (7): C2, C3, C4A, C5, C6, C7, C9
Column: ijerph-17-08389.nxml--Measuring
Caption: calculated through this method. Features of the monitoring sites’ outer space are shown in **Table 4**  Spatial features of the measuring sitesC1C2C3C4C5C6C7C8C9

Paper: PMC7696297
